Paper: PMC10904532
Gene lists read by software from the paper's tables and supplementary files (Rummagene). Names were converted to human gene symbols, whatever the organism studied; row order is not kept.

Column: DataSheet_1.pdf-1-Target
Genes (10): CD86, IL6, CD81, IL23A, IL17A, HPRT1, CD28, CD80, CR2, CD19
